Gene lists read by software from the paper's tables and supplementary files (Rummagene). Names were converted to human gene symbols, whatever the organism studied; row order is not kept.

Genes (39): IFI27, OAS1, IFIT3, STAT2, OAS2, IRF1, JAK1, IFITM1, EGR1, IFNAR2, SOCS3, IFI35, IP6K2, MX2, IRF2, IRF5, IFI6, GBP2, MX1, ISG20, IRF4, PSMB8, OAS3, IRF8, IRF7, SOCS1, XAF1, IFIT2, OASL, STAT1, USP18, IRF6, IFITM3, IRF3, ADAR, PTPN6, ISG15, PTPN1, IFIT1
Column: HEP-68-859.nxml--ID
Caption: expression during therapy. (A) Expression of an average of a subset of genes (RSAD2, IFIT**1**)  Differential Expression Analysis Performed Exclusively on Genes in the IFNα/β Signaling Pathway (43 Features) in CC Patients Up‐Regulated at 16 Weeks When Compared to Those at 4 WeeksIFITM3OASLIFIT1STAT1IFIT2MX1IRF8HLA‐COAS3IRF3IFIT3USP18ADARISG15XAF1PTPN6IRF5SOCS3IRF7OAS1GBP2IFNAR2STAT2IFI6JAK1IFITM1EGR1IP6K2ISG20HLA‐APTPN1IRF4HLA‐GPSMB8IFI27OAS2IFI35MX2SOCS1IRF6IRF2HLA‐FIRF1

Paper: PMC6207923
